Gene lists read by software from the paper's tables and supplementary files (Rummagene). Names were converted to human gene symbols, whatever the organism studied; row order is not kept.

Genes (16): CXCL2 CXCL10 CXCL3 CCL4 CX3CL1 CCL13 CCL5 CXCL5 CXCL11 CXCL12 CXCL1 CCL8 CCL3 CCL7 CCL2 CXCL9
Column: pone.0090089.pdf-0-Chemokine

Paper: PMC3948682
